Gene lists read by software from the paper's tables and supplementary files (Rummagene). Names were converted to human gene symbols, whatever the organism studied; row order is not kept.

Genes (1381): EIF2AK2, CDO1, CAD, AARS1, CCDC47, PSMD2, GLG1, CPNE8, ARL8B, NEDD8, YWHAQ, AIFM1, ERP44, PGD, SERBP1, AK2, GSTK1, TXN, SYNCRIP, EZR, ANP32E, GNB1, HADHA, BANF1, MAGOHB, SEC23A, SERPINB5, RUVBL2, SNRPF, LAMP1, RTN4, HIBCH, SNRPB2, TMSB10, CLTC, SPR, ANPEP, ECE1, UPF1, DHX30, UBAP2, SAFB, GOLPH3, ARPC5L, EIF3E, CFAP20DC, SNX3, MSH6, RFC4, SQOR, PDIA4, PPIB, DBI, MARS1, ECHDC1, ATIC, THNSL2, GRHPR, POLE3, EPPK1, RECQL, PAICS, TRIM25, HSPH1, RPL22, RAP1B, TTN, COASY, PSMD11, PFDN2, EEF1A2, TXNDC17, DRAP1, RARS1, DSG2, NHERF1, GARS1, GOT1, ALDOC, ARPC2, TNPO1, SMC1A, SHMT2, RAB18, PPP2R2A, RBMX, MAPRE1, PARP1, SDHA, GFPT1, RPL21, UBA1, SREK1, XRCC6, SRSF10, RAB1B, PSMC3, PAPSS1, RPL6, NMT1, LRPPRC, EIF5A, XRCC5, MRTO4, PSMC2, UGGT1, PDHB, VAMP3, P4HB, RPL18, TMCO1, PARVA, IRAG2, PSMA4, CAPNS1, NDRG1, CNN2, CCDC124, S100A2, CTPS1, SFPQ, PPM1G, STMN1, SUGT1, PARK7, CPSF7, ISG15, PGRMC2, RFC2, RALA, HSPA5, CBX5, KYNU, S100A13, CCT7, HNRNPD, SRRT, NUP93, CYP51A1, CAPZA1, ASPM, RPS16, RAC1, ERP29, RPL18A, ACP1, MYL1, LBR, HTRA1, SARS1, NNT, SSR4, ECHS1, EIF3D, CYP24A1, NAF1, RPL23A, ERLIN1, RTRAF, NCSTN, RPE, SEC61B, P4HA1, SMU1, HADH, NCAPG, PRPS1, HEBP1, LYPLA2, ZNF638, COPG1, P3H1, AHCY, NDFIP2, ACTG1, DYNLL1, SEPTIN7, MGMT, PSMD7, S100A6, PDCD5, SERPINH1, NCBP1, COPB2, RPL28, LIMCH1, HSP90AB1, TPD52, EXPH5, IPO5, ARPC5, MYBBP1A, SMC4, VAT1, MYO1E, GRSF1, ARF5, DDX3X, FTH1, PFAS, SEPTIN11, PRDX5, DCTPP1, ITGAV, SRSF6, MSN, EDF1, ARHGAP17, COPS2, TOMM7, CHCHD3, CSRP1, DDX1, ATXN10, RPL35, UROD, PSAP, KLC1, SNRPN, DAB2, KPNA4, LSM8, ARL6IP5, GLRX3, MAP4, HSPD1, CAPZB, EWSR1, PPP1CB, CFL1, DYNC1H1, TPT1, YARS1, ATP5F1D, ACAT1, STAT5B, SPCS3, SMC3, RAB5C, CERS2, PAFAH1B2, PPP2R1A, THRAP3, CS, RPL27A, LANCL1, HMGB1, SARNP, TMA7, CYCS, MDH1, CDK11A, NAMPT, SNRNP200, WDR82, ACTA1, UBAP2L, TUBG1, COLGALT1, RDX, HADHB, DNM2, CCAR1, PDIA3, IGF2BP3, SORD, RPL10A, CCAR2, EFTUD2, ZC3H15, ETFB, COPE, SNRPD1, DAZAP1, BZW1, VEPH1, FAU, FKBP10, SRP14, NANS, ACAT2, ESYT1, RBM8A, TM9SF3, DPM1, PSMC1, CDK1, NAA50, M6PR, DSTN, MTDH, SND1, PGAM1, EIF3M, APP, ATP5MG, RPS13, NIFK, HNRNPA3, XPNPEP1, CLU, PTGES2, RAB7A, EIF4G1, YWHAG, MARCKSL1, VAPA, TPI1, CFL2, RPS14, RBM39, FARSA, MANF, WDR77, RPS15A, RPSA, BST2, SURF4, ECI1, TRDN, PLAA, CKAP4, ERH, NQO1, PAK3, DPY30, CCT8, HNRNPAB, TXNRD1, HNRNPA2B1, PRDX4, MTPN, AKR1C3, PPP1R7, SH3BGRL, RPL37A, CAVIN1, H2AC6, MRRF, PSMD5, FASN, ARL1, USP5, DDX5, DNM1L, PHGDH, KIF5B, SERINC1, BRIX1, SAR1A, LDHAL6B, IMMT, MAT2B, SEC11A, DYNC1LI1, TCEA1, MRPL4, NTMT1, PSIP1, DDX17, ADH5, PAIP2, ACADM, DTYMK, SNRPA1, PRMT5, HINT2, BCAT1, OTULIN, RACK1, PSME3, GLOD4, PFKM, PTPA, COMMD9, UFD1, RAB31, EPRS1, CD55, CAPN2, NME1, APEH, TPM1, PSMG1, AKR1C2, TPP2, FUBP3, FHL2, AK3, MAT2A, RHOA, PSMC5, CPS1, RAN, SLC25A5, VPS35, EIF4G2, MARCKS, HSPA8, NUDCD2, MYBPC3, SPART, CCT5, VPS26A, CHD4, AK1, CCT2, FKBP3, PLOD1, DDOST, ATP5PO, PCID2, EIF1AX, TRA2B, LDHB, MIX23, RPA1, NIBAN2, ANXA11, CYB5B, TIMM13, TOMM40, FUS, TRIP13, TFRC, EIF1, EEF1A1, OTUB1, PRKAR2A, ANP32A, TOP1, RSL1D1, SKIC8, UAP1, ASPH, ILF3, GFPT2, PPP5C, NXF1, AP2M1, PSMB2, FABP5, ETF1, SRRM1, PTMS, HDAC1, DKC1, MCM5, PLXNB2, BASP1, ATP5PF, MAP1LC3B, SMOC1, RPL27, EIF3J, RBM15, FBF1, PDAP1, AP2B1, SPTAN1, PFDN1, RRM1, DNAJC19, HNRNPC, C11orf58, CALU, SLC25A3, RPLP2, CYRIB, PSMD13, GNL3, GCN1, MRPS27, PYM1, TUBB4B, ACAA1, RPP30, PRDX3, NAT10, RTCB, GLO1, ARPC1B, EIF2S3, ALPK3, ATP1B1, NUP155, HM13, SOD1, SMS, MCTS1, FUBP1, MYH9, SEC61A1, TIMM44, RPS28, CPT1A, NUTF2, NME1-NME2, UQCRB, EIF3G, NUP37, CPNE1, MYH14, CYC1, APRT, TAGLN2, JUP, GSTP1, TXNDC5, SLC7A5, COPA, STIP1, PC, RPS5, SRSF1, CUL3, MAPK1IP1L, PSMA7, ABCA13, EIF2A, NARS1, PSPH, NUDT21, AGPS, HECTD4, H1-4, KHDRBS1, ARPC4-TTLL3, PRMT1, OCIAD1, EIF4A1, DYNC1I2, UBQLN1, EHD4, YWHAZ, ARF4, EIF4H, PCNP, UQCRH, HNRNPDL, MYO5A, TOR1AIP1, SF3A3, KPNA6, S100A4, TMPO, NDUFA5, MAOA, EIF3L, NUDT5, FAM3C, AKR1A1, AHNAK, DLST, PFKP, RPN1, H2BC21, ELAVL1, KLF18, PGLS, NUP188, RAB2A, QSOX2, SF3A1, GSPT1, VCP, RTN3, UBA2, UQCRFS1, EGFR, YBX1, LAP3, CRIP2, IPO9, GPD2, CMBL, CBR1, PRKCSH, FOLR1, RPL34, PFDN5, HMGA1, TUBA4A, GNG12, SLC1A5, DNAJA2, GMFB, ATP6V1G1, ESD, BUB3, VAMP7, C2orf80, LARS1, ACIN1, TMEM258, U2AF2, DDX6, CAPG, RSU1, ALDH3A2, RAVER1, SUMO2, SFXN1, ASNS, ZC3HAV1, ELOVL5, SLC3A2, CHMP4B, AFDN, FXR1, PSMB4, NACA, MACROH2A1, NDUFS8, TOMM70, ALYREF, HARS1, GNS, PPM1B, PNN, COPS4, QARS1, HNRNPA0, S100A11, RPL32, PLIN3, PKM, PPID, GCSH, KPNB1, DYNLRB1, TUBA1C, RPL35A, BAG2, TECR, COPB1, CTNNA1, HSD17B4, DPYSL2, OXCT1, ILF2, UGDH, DBNL, PSMD14, IARS2, RPL4, HSBP1, PHF5A, SH3BGRL3, ARCN1, PSMD3, ACO1, CD9, SLC25A13, CTNNA2, DOCK1, RPS27A, TMEM59, PFN2, RBBP7, RCN2, NASP, AP1G1, GALNT2, WDR5, ELOC, GNB2, LRRFIP1, NSUN2, PCNA, IPO7, NSDHL, DHFR, SNRPA, RPS19, ERO1A, GAPDH, POFUT1, EIF2S2, EPHA2, PPA1, CROCC, RAB11B, LONP1, RIMOC1, SEC22B, RPLP1, GFM1, CHCHD2, PSMA6, DDX39A, LRRC47, PPME1, XPOT, GSS, DDX21, PSAT1, CMPK1, TUBA1B, SF1, RAB10, UBE2V2, SULF1, AKR1B1, GTF2I, TOMM6, POLR2H, AASDHPPT, PDHA1, EIF2S1, HSD17B10, RAD23B, H2AX, RCC1, PPP1CA, HAT1, VDAC3, CCT6A, DEK, HNRNPF, PSMF1, RPS23, SF3B2, FADD, SERPINB6, SLTM, CNBP, NPEPPS, KRT18, MAIP1, ETFA, BLMH, C3, PGM1, FEN1, NUDT2, FLNA, SEC24A, SEC13, ENSA, MCM7, NOP56, LSM5, ATL3, H2BC13, ABCD3, FKBP1A, RPS24, CHLSN, PDLIM5, GSTM1, COPZ1, HSDL2, CFAP161, FAF2, TOMM34, XPO5, OGDH, ACTN1, CACYBP, CAPRIN1, PSMA5, NUP205, SDCBP, H2AC20, AHCYL2, SLC25A1, YWHAB, NPM1, PEBP1, YAP1, BID, LMNA, TMEM9, GLUD1, STOM, UCK1, PRDX1, COX6B1, ITPA, RPS8, RAB6B, DDX42, RAP2C, MCM3, CLNS1A, IGF2R, STK25, CPSF6, RPS15, ACO2, TOMM22, GGCT, PIR, VDAC2, RPL3, ADGRE5, UQCRC2, JPT1, LMNB1, CNDP2, EIF4A2, BCAP31, MOB1A, PDE4D, SF3B3, RPA3, TUFM, RBBP4, ZFR, RPS10, NIF3L1, CTSD, PMPCA, TMEM33, HNRNPH3, IDH1, APOB, PYGL, TARDBP, TPM3, ANXA5, BAG3, MTUS2, IDH3A, FANCI, PSPC1, NCKAP1, CBR3, TMOD3, CALML4, GPS1, PTGES3, SAE1, CCT4, SUCLG1, PBK, SBDS, MYL6, ATP5F1C, CD44, DHCR24, DHX9, ACTL6A, ALDH18A1, RPL5, PTMA, DNAJC13, SFXN3, ACOT7, PDCD6IP, CRACD, RNPEP, DCTN1, EHD2, EIF6, SRP68, ABRACL, PLS3, NOP2, SLC25A11, CAP1, HNRNPU, RO60, SSB, CUL4B, TBCA, RPL14, MCM6, NDUFV2, HIBADH, RPL15, DDB1, OSTC, HDGF, SNRPG, RBM28, ATP5PB, PA2G4, ACTBL2, S100A16, UBR4, PPIA, PNP, FLNB, ANXA7, PSMB6, UBXN1, DR1, NGDN, RPS12, PYCR2, RAB8A, ARL3, GNAI2, HSPA4, EIF3C, SNRPE, ATP1A1, SKP1, PLA2G4A, ARHGDIA, LDHA, LGALS3, PRPF19, HK1, SNX1, TMED2, API5, DRG1, GSTM3, ITGA6, RPL11, NUP160, TMED9, STXBP1, TYMS, RPL26, ADSL, ARPC3, NAP1L1, TMX1, JOSD1, AIMP2, NPC2, FSCN1, PHB1, ALDH1A2, PSMB5, RPL12, HINT1, BLVRB, ANXA4, DHCR7, RPS11, SMC2, UBE2N, RPL10, SET, DNAJC7, SERTAD2, EXOSC4, EIF3H, USP14, TPR, EIF4A3, RPS4X, VIM, RPL29, SUMO1, CAPZA2, NCAPD2, SNRPC, ANXA6, LMNB2, EBNA1BP2, PPIH, VTA1, IQGAP1, SUMF2, PPIF, STON2, PSMA1, SPCS2, MTAP, IDI1, AHSA1, HNRNPK, RPL19, ENO2, HNRNPUL1, SRPRA, CAPN1, PRDX6, TRMT112, RPS29, ATP5ME, SPTBN1, ADRM1, PCMT1, DYNC2H1, TIMM50, CALR, MGST3, MYL12A, MAP2K1, CSDE1, EXOSC3, STRBP, RPL30, ACOT13, CDC37, TOM1, RPL13, ENO3, NONO, NUMA1, ST13, EIF5, HSPE1, NCOA4, TRAP1, SRSF7, PLP2, IDH3B, TWF1, MESD, SRRM2, ACTR3, GNPDA1, SLC25A10, SRI, TBL3, BZW2, AKR1D1, HSPA4L, SGTA, PRDX2, FDPS, PPP2CA, TMSB4X, PCBP1, TMED10, UCHL3, DHX15, CALD1, GSR, LASP1, KHSRP, TRIM28, TPP1, PDXK, ACADVL, H2AZ2, DDX23, DLD, IK, MGST1, ATP2A2, RITA1, STT3B, VDAC1, CDKN2A, CHMP1A, ACTR2, GIGYF2, NAPA, RAB21, SNX6, RPL23, NKAPD1, EMC1, ROCK2, NPM3, BTF3, HPCAL1, GNAI3, MCM4, LGALS3BP, CD81, TMEM167A, ABCE1, RNPS1, RPL36, FTO, EHD1, USP7, LMAN2, GABARAPL2, PABPC4, PRKCB, RBM3, GRWD1, ANP32B, SMARCE1, ACTR1A, CCT3, RPS7, RRP9, MYO1C, PDCD6, HPRT1, BSG, TCP1, PSMB7, RPS3A, XPO1, STK24, SSRP1, SNRNP70, MDH2, ALPL, CYB5R3, NRDC, ADK, LUC7L2, PTBP1, AKR1C1, CBX3, VPS29, EIF3I, DNAJA1, TUBB6, KCTD12, YWHAH, PABPN1, PHB2, HMGN2, PSMD12, SUCLG2, SAMHD1, MDN1, CDC42, COXFA4, STRAP, CRK, G3BP1, SLC2A1, PRKDC, RPS6, VCL, ATP6V1A, TGM2, EIF3A, GCLM, PMVK, PSMC6, PLOD2, RPL8, WDR1, UBE2L3, UFM1, H1-5, PFN1, ARF1, CORO1C, ITGB1, MYO1B, RPL7, TSNAXIP1, HSPA9, FERMT2, DDX46, CLIC4, TARS1, GBE1, PRKACA, DESI1, COTL1, RPL24, PHPT1, RPL13A, CTCF, H1-2, ACSL3, UBE2K, ACTB, TMED7-TICAM2, GSTO1, KATNAL2, SNRPD2, VAPB, CAT, NOP58, MTA2, GTPBP4, PNPT1, MTHFD1, ATAD3A, MYG1, NUCB1, NOLC1, RRS1, PEA15, TALDO1, LARP4, STOML2, LAMTOR1, MCM2, GANAB, RPS2, HMGB2, CXCR4, OLA1, COPS3, TMEM201, DNAJC9, TSN, PDCD4, KARS1, HUWE1, RANGAP1, ACLY, SLC39A14, LRRC59, SRM, LMAN1, EMD, SRSF3, CSE1L, GPC1, SEC24C, RPL38, PLOD3, RPL17, AIP, B4GALT5, SCP2, CUL2, HNRNPUL2, SF3B1, IDH3G, RPS3, RAE1, FH, DUT, SUPT16H, UBE2M, CTTN, SCYL1, CSTB, ATP5F1B, PABPC1, HSP90B1, H1-10, RAD23A, LTA4H, NUCLEOLIN, TTLL12, TPM4, LDLR, HNRNPH2, TUBA1A, TLN1, GDA, PEF1, APEX1, TPD52L2, DFFA, RALY, WARS1, EEF1G, UQCRC1, GMPS, RAB14, CALB1, HSPA6, SEC31A, CDA, PSMD6, HDLBP, S100A10, ALDH1B1, FDFT1, RAB1A, KTN1, SEPTIN2, ACAA2, TES, DBN1, LUC7L3, SLC25A6, STMN2, RPL36A, ENO1, PSMA3, SRSF2, RPS21, PPA2, VASP, TKT, IMPDH2, SFN, LYPLA1, PALLD, STAT1, NUP210, TXNL1, ANXA3, ME1, EEF2, RPN2, TOP2A, GRPEL1, UBE2D2, VBP1, TGFBI, PSMD1, ANXA2, EEF1E1, FARSB, IARS1, PPT1, TSPO, SUB1, BROX, ILK, RANBP1, PMPCB, PAFAH1B1, CKB, UTP4, MT1E, UBQLN2, ATP5PD, PLEC, PGK1, DCTN2, FSTL5, TIAL1, G3BP2, BCCIP, SMC1B, PDIA6, MTREX, ELOVL1, AIMP1, ANXA1, PAIP1, SLC16A3, TUBB4A, CAST, ZRANB2, GOLIM4, NDUFB10, GOT2, ALDH7A1, ATP5F1A, KPNA2, CLINT1, ERGIC1, SRP9, PDE8A, EIF3B, RPS20, PODXL, MYDGF, ATP6V1B2, CAND1, DAD1, FKBP4, CLTA, COX4I1, RBX1, LAMP2, PCBP2, C1QBP, NUDC, PSMD4, PTGR1, RPLP0, LGALS1, ATP5MF-PTCD1, EIF4B, EIF5B, CCN1, ADSS2, DNAJB1, HNRNPA1, OCIAD2, RDH11, HSPB1, RPS26, CHTOP, OAT, MYOF, LAMTOR5, H3-3B, JPT2, ELOB, OXSR1, G6PD, PGP, SF3B6, ENAH, DARS1, RPL31, HNRNPM, GDI2, COX5A, HSP90AA1
Column: ijbsv17p3875s4.xlsx-Sheet_1-ENSEMBL_gene
Caption: Supplementary table 3  Click here for additional data file

Genes (726): OASL, NUP155, BMS1, MRPL13, SMARCA5, AHCY, GTF3C4, SNRNP200, YPEL5, YWHAG, RPL34, UGDH, RSL1D1, USP7, EXOSC2, CCT4, PRDX5, NUMA1, PDHA1, HNRNPM, HNRNPUL1, SLC25A5, PSMB1, OGT, STON2, PSMA5, PFKM, CPS1, RPL10, AIFM1, EFTUD2, CCAR2, SKIC3, KPNA2, SF3A3, MRPS9, DKC1, RPL30, TUBB2B, ZNF622, SF3B4, SFXN1, MRPS14, MRPS16, SLC25A13, UQCRC2, EEF2, RFC3, MYCBP2, LMNA, CHLSN, KCMF1, ABCE1, ATXN10, TBL3, PRDX1, DYNLL1, TUBB6, MCM3, NUP93, FAT1, NUP107, RFC1, SF3B3, GPS1, EMD, TRABD, PHB1, RBM17, MELK, VPS51, PRDX6, RPL11, MVP, PSMD13, POLRMT, EEF1D, MAP7, MAP4, PDIA3, ACTR1A, LIMS1, RPL23, CCT5, NKRF, PSMD14, EBNA1BP2, FRG1, CSE1L, COPA, SURF4, RPL23A, NUCLEOLIN, DDX6, NOC2L, NAP1L4, EIF3G, SRSF7, PSMA2, DSG1, IPO9, SCAMP3, FLOT1, RPL15, CLU, RPL32, SLC16A3, HNRNPF, CRIP2, UBR4, CAD, CCT7, SRP9, RPL27A, NCBP1, YWHAB, SLC1A5, RPS24, IGF2BP3, XPO1, BUB3, LUC7L3, ZNF326, NRDC, CTNND1, RPL18, RPL18A, RPS15A, POLR1C, CDC27, HAT1, CHCHD3, LRRC59, CALU, DDX18, NUDC, GOLGA2, PCNA, BSG, RPL6, SLC7A5, PRKDC, S100A8, ACLY, TRAP1, PRKRA, DDX24, WDR11, HSP90AB1, DCD, PSMC5, TRMT1L, RRP1, GTF3C1, MRPL12, RPN1, HNRNPL, SLIRP, PSMC6, MRPL54, PRKCI, ARMCX3, EIF3A, PRPS1, MRPL32, CTNNB1, MRM1, ATP5F1B, LPL, IQGAP1, LAMC1, FKBP8, CAPN2, SUB1, XPOT, RRBP1, HSD17B4, HSPD1, RPN2, EXOSC1, NOP56, NOP53, RPL36AL, RPS3, ELAVL1, ABCD1, IKBKG, DSP, CNOT12, H1-10, MTA2, EPPK1, IKBIP, PHGDH, SDHA, TRIP13, PLEKHH3, DDX47, GYS1, AP5M1, GCN1, WARS1, IGBP1, STAU1, TP53BP1, RUVBL2, SPATS2, STRAP, PPIB, PSMA4, NOP16, RPL7, RPL4, GTF3C3, CEP170, CALML5, SSR3, MRPS22, TRIM25, RRP8, DDX20, XRCC6, PRPSAP1, RPL5, MYO10, AKAP8L, MCM4, NIFK, EHD4, HECTD1, EIF2AK2, PDLIM5, STOML2, PSMA7, SRRM2, SERPINH1, MRPL11, RPL22, EXOSC3, KCTD12, UTP14A, TARS1, B3GALT6, DAD1, MRPS7, DYNC1I2, MRPS23, CANX, HSP90AA1, GOLPH3, DHX15, GPATCH4, ABCD3, AHNAK, CLTC, COPB2, RRP1B, UQCRH, CCT6A, TFG, PRPF8, EEF1B2, UBA1, RPS9, PSMB5, C11orf98, PARP1, MYOF, NAP1L1, RICTOR, ALDOA, ABCF2, SNRNP40, PSMD2, VAPB, SLC25A11, DPM1, DDB1, TUFM, TCF25, PUM3, AKAP13, KANK2, MTREX, PSMC1, RPS25, STIP1, DHX37, FARSA, MRPS21, ATAD3A, VDAC2, PSMD3, KHDRBS1, UPF1, GLYR1, ERLIN2, EPRS1, PFKP, DNAJB4, TUBA4A, RPS28, SMC4, SF3B6, GTF3C5, SNRPA1, SRSF2, YTHDF2, SQOR, RPS20, CDC16, MTDH, CEBPZ, MRPS35, PDIA6, DDX21, CTPS1, SSB, CKAP4, HSP90B1, MCM7, LGALS1, HSPA8, SRP72, SFN, ASCC3, ACBD3, PLOD1, MRPL49, VARS1, MOV10, MRPS34, MATR3, MCM6, SRM, PSMB2, TFB1M, FEN1, AKAP8, ACP1, PLEC, DRG1, RPL14, ATP5F1A, PRPF6, DDX5, SNRPD3, JUP, HP1BP3, U2SURP, CCT2, PLAA, DDX17, NAT10, YWHAH, SFXN3, CHD3, HDLBP, PPP6C, MTOR, TMPO, PRKAR2A, LRP1, RPS27L, NSA2, RPS16, SEC16A, DNAJC21, SMOC1, EVPL, RBM39, LTV1, EXOSC9, EIF2S2, PDHB, CDKN2A, UBR5, PSMA1, TLN1, TUBB3, HADHA, SLC2A1, PSMD6, PCBP1, NUP160, RPS17, NCAPG, AIMP2, RPS11, DDX27, MBOAT7, SRSF1, GTPBP4, SMARCC2, FLOT2, RPL31, DDX54, FDPS, PSMD11, DHX9, RPL3, DNAJA1, P4HB, COLGALT1, PPP4R2, PKP1, WDR26, DAP3, TOP1, CAVIN1, PSMD4, SRSF9, LARP1, ZFC3H1, PPP6R3, HNRNPA3, RACK1, RPL13, ARF4, SUGP2, MAT2A, NDUFAB1, CNP, RRP12, FXR1, EIF4G1, PSMC2, S100A6, ARHGEF2, TCOF1, TRIM32, EIF3F, STAU2, UNC13D, NCAPD2, RANGAP1, RBM14, IPO7, RPS27, BAG3, RPL28, C8orf33, TECR, POP1, NDUFB4, MAP1B, MTCH2, DYNC1H1, DSC1, COL12A1, TBL2, GEMIN5, NOB1, SDF2L1, BAG2, WDR77, TARDBP, EIF6, YWHAQ, ATP5F1C, RHOG, ZC3H15, ASPH, ANXA1, NUP43, SNRPF, RPL12, LRPPRC, POLR2C, MRPS27, DDX52, RFC2, PPP1CA, DNAJC10, GANAB, TFRC, SRPRB, ZFR, POLR1G, ABCF1, HSD17B10, CCT3, RBBP4, SPATS2L, SEC22B, PES1, ALDH3B1, PAICS, EIF2S1, PRMT1, RPL35, ARIH1, EIF3J, KPNB1, LMNB1, MRPL1, RAN, CDC42, MRPL4, MCMBP, RPSA, EXOSC6, DDX23, XRCC5, PSMD12, PTGES3, MRPL37, FASN, TIMM50, SKP1, EEF1G, TMCO1, PLEKHA5, USP47, RPL10A, GFPT1, PRDX4, AP2A1, MAP7D1, CDIPT, RPS23, SIN3A, SNRPD1, PSMC3, FAF2, NOL6, SMC2, PSMD1, SYNCRIP, PUF60, NDUFS2, FLNA, FTSJ3, SCO2, PTCD3, MYBBP1A, RARS1, KIF2A, DCTN1, RPL7A, PSMA3, PDE3A, STAT1, CDC23, MRPS18B, SNRPC, MRPS25, EIF3L, ENO1, MRPL43, PGAM5, NDUFS3, TRIP12, SNRNP70, RUVBL1, RCC2, RPL36, TOE1, YWHAE, ZC3HAV1, DNAJA2, HADHB, RCN1, NPM1, DLST, FLNC, RCN2, DNAJB2, UBXN1, NOP2, DDX55, EIF3D, AIMP1, SF3B1, TKT, RPS2, DSTN, LYAR, PSMA6, VDAC3, AXL, TOR4A, HSPA9, SQSTM1, GNL2, MRPS31, TOMM22, ANKRD26, ELOA, ERLIN1, NDUFS1, ZC3H4, UQCRC1, RBM19, PPIA, HNRNPK, RPL27, DHX30, ADAR, IMPDH2, MSH2, U2AF2, RPL35A, ATP5PO, ALDH1B1, GEMIN4, EIF3B, PRKAR1A, GTF2I, PHF6, EXOSC7, ART4, FERMT2, MKI67, DYNC1LI2, RPL38, CSDE1, ELP1, SLC3A2, PNO1, RMDN3, TRA2B, RPS14, GRWD1, COPG1, RPL29, HSPH1, CCT8, TRIM28, TMEM165, KIF5B, POLDIP2, MRPS28, HDAC2, GNL3, RPS6, RPL21, RNH1, ESYT2, GAPDH, SCRIB, SNRPA, ATP2A2, FAM120A, VCP, RANBP9, RPS3A, SART1, CAND1, LARP4, TUBB4B, RBM34, EIF3I, CALR, LGALS3BP, HUWE1, NSUN2, SPTLC1, IARS1, TMEM33, PTBP1, C1QBP, DNAJB11, PLK1, CDC5L, HAUS6, DCTN2, FNDC3B, TBC1D4, PLBD2, LAS1L, MTHFD1, GCLM, KARS1, SLC25A12, LARS1, TCP1, AFG2B, OTUB1, TRMT112, PRMT5, CPT1A, LPCAT1, YWHAZ, RPL19, MRPS2, PRDX2, ANAPC1, STUB1, PDLIM7, TNPO1, RPL8, RHOT2, GID8, RPS8, CLNS1A, SRSF3, PPM1G, SNRPD2, DDX31, PEG10, PKM, RPL24, MCM5, GTPBP1, PRPF19, NOL9, CHERP, ZNF207, COX20, TAGLN2, SLC25A3, RBM28, HSPA5, CYC1, SF3B2, DARS1, PLOD2, RPS13, NOP58, EXOSC4, HSPB1, CBX3, ANKRD28, S100A10, DIMT1
Column: ijbsv17p3875s3.xlsx-MELK_interactome-Gene_names
Caption: Supplementary table 2  Click here for additional data file

Genes (764): YPEL5, ARIH1, TRIM28, KHDRBS1, MCM4, MRPS25, GANAB, PPP3CA, GID8, RPL27A, S100A10, NRDC, ELOA, C1QBP, TRAP1, PPP1CC, PRPF19, TOE1, PKM, PDE3A, CCT5, SUGP2, RCN2, GRWD1, CDC23, SF3B4, SLC25A6, EEF1G, SF3B1, SRP9, CDKN2A, UBXN1, EIF2S1, ASPH, IMPDH2, WDR26, PRKCI, RAB29, CDK1, SFN, RPL13A, FNDC3B, SF3B6, VAPB, NAP1L4, EMD, ZNF622, SQOR, VDAC2, MCM3, DYNC1I2, ART4, XRCC5, SRPRB, TCP1, AXL, PTCD3, RUVBL2, SRSF2, AP2B1, JUP, RACK1, SRSF3, TIMM50, COPG1, SNRPC, LMNB1, ZC3HAV1, CKAP4, FEN1, CSDE1, NOP2, RPS4X, NOP53, RPL34, NOL9, HSP90B1, NUP160, MRPL43, SEC22B, DCD, PHF6, PDHB, DNAJC21, NUP93, ATXN10, RPL23, AKR1C2, TRIM25, HSPA6, EEF1B2, TBC1D4, DHX9, TFRC, EHD4, SLC25A12, NDUFAB1, CDC16, PSMD6, PRMT1, RPL10, SLC16A3, PPP6C, RPL23A, B3GALT6, SUB1, TOMM22, MCMBP, SH3GL1, RBM39, RBM28, EXOSC7, HSP90AA1, ALDOA, ELP1, ACBD3, ZC3H15, EBNA1BP2, AHCY, HSP90AB1, EXOSC4, PSMD13, CNP, PSMD11, DDX19A, SSR3, MRPL37, PSMA1, NPM1, DDX6, LARP4, RPS27, PES1, PSMD2, RHOG, CCT7, CCT4, EIF4G1, RPL21, MTDH, MRPS27, GTF3C4, CPT1A, TP53BP1, DDX17, LAS1L, AIMP1, GOLGA2, PPAN, TUBB6, TUBA1B, LGALS1, U2SURP, ATP1A1, NUDC, RPS27L, NAP1L1, OTUB1, COPA, CANX, YWHAZ, NDUFB4, RPL29, RPS15A, EEF1D, SLC25A3, RBM19, HNRNPF, SLC7A5, DNAJB2, HDAC2, TRABD, FKBP8, OGT, RPS17, EIF3J, NOL6, LOC102724594, RPS3A, DDB1, PNO1, EIF3A, TUBA4A, EPPK1, PRKAR1A, COL12A1, RPL35A, KARS1, MAP1B, IARS1, PSMC5, CDC5L, TUBB2B, DDX55, HNRNPL, CCT3, MOV10, HSD17B4, COLGALT1, CAVIN1, SRP72, STIP1, S100A6, CALML5, SQSTM1, ACP1, CPS1, GTF2I, ARF4, TRIP13, SLC1A5, FTSJ3, PPM1G, MAP4, PSMB8, TUBG1, ATP5F1B, H1-10, PFKM, IGBP1, NIFK, KIF2A, RPL6, RBM14, DHX30, CALU, BAG3, CHLSN, STAU2, ANKRD28, MAP7D1, RNH1, ANKRD26, SCAMP3, YWHAB, LYAR, DNAJC10, DYNC1LI2, CDC27, PRMT5, ABCE1, ERLIN1, FLNC, SKP1, CBX3, MBOAT7, DSG1, TFB1M, RPL14, RPL38, RPL31, PNKD, DNAJA2, PKP1, FMC1, RARS1, PRPS1, RPL10A, PPP2R2A, IPO7, KANK2, EIF3L, IPO9, DNAJB4, TOR4A, NUP107, RPL18A, DSTN, SRRM2, LUC7L3, TMCO1, AIFM1, MRPL54, SNRPA1, AP2A1, SART1, EXOSC6, S100A8, TBL3, WARS1, TOP1, DLST, U2AF2, AKAP13, SMARCA4, POLR1C, ATP5F1C, LAMC1, ADAR, CLU, TCF25, RPL15, TECR, MYCBP2, UTP14A, PSMB5, CAD, GFPT1, HUWE1, GPS1, TBL2, CTNND1, USP47, POLRMT, PRKDC, RPS20, NUMA1, WDR77, CRIP2, SRSF1, YWHAH, PSMD12, EFTUD2, RFC2, RPS16, RPL35, TARDBP, SDHA, TRIP12, RPS27A, RPS23, ZNF207, FASN, PFKP, CHD3, ZFR, QARS1, RUVBL1, MRPS28, CDIPT, XRCC6, YWHAG, NCAPD2, ZC3H4, MYBBP1A, RPL4, KPNB1, RPL5, CLNS1A, MRPS35, ABCF1, GTF3C5, LRPPRC, PSMD1, CAND1, RPS24, RPS11, TKT, IGF2BP3, RSL1D1, PSMD14, PDIA3, TMEM33, DYNLL1, CCT6A, P4HB, SERPINH1, SNRPG, AKAP8L, HNRNPK, DSP, SDF2L1, RPS25, HAUS6, MRPS31, RPL22, NOP16, RPS28, FARSA, RPS14, CHCHD3, TNPO1, SNRPA, RPL36, GYS1, PSMC2, YWHAE, ANAPC1, LMNA, MCM5, PHB1, DHX15, SNRNP40, SAFB, NKRF, SLC3A2, DYNC1H1, NUCLEOLIN, MRPL49, ASCC3, VPS51, PDIA6, AP5M1, POP1, DPM1, SF3A3, PRPF6, CCT2, PPP4R2, HSPB1, EIF2S2, MRPL1, PPP6R3, MYOF, BMS1, VCP, RPN1, TRMT1L, MRPS2, EXOSC3, CHD4, DDX5, SRSF9, RPS3, POLDIP2, GCN1, SMOC1, USP7, DAD1, RPL26L1, PARP1, PSMA7, PRDX4, PRDX2, STOML2, HSPD1, ABCD1, SRSF7, COX20, YWHAQ, DDX23, NAT10, UBR4, TMEM165, SMC2, SLC25A11, RPN2, CEBPZ, ZFC3H1, CCT8, GOLPH3, RBM17, RRP1, DAP3, PLAA, PPIB, PCBP2, SPTLC1, PCBP1, KIF5B, PSMA5, GNL3, GTF3C3, PRKRA, FLOT2, DDX3X, MTCH2, RAN, DSC1, SNRNP70, UBA1, SFXN1, RPS6, STAU1, GPATCH4, SMARCA5, ESYT2, RFC1, ERLIN2, EXOSC9, RRP1B, RPL3, HNRNPM, FAM120A, GATAD2B, DCTN2, EEF2, RBBP7, PLEKHA5, TUBB, PSMA3, SYNCRIP, UGDH, KPNA2, MARS1, MSH2, RPL27, RPL36AL, PHGDH, HNRNPH1, PGAM5, RPL7, ATAD3A, RPS8, OASL, RPL24, AKAP8, NCBP1, NUP43, BAG2, ATP5F1A, TCOF1, RPL8, PSMC6, MRPS9, EIF3G, PUM3, NOP56, MTA2, TUBB4B, MRPS23, DDX47, NSUN2, SF3B2, PSMC1, LARS1, PDHA1, MCM7, LPL, STUB1, DDX27, SKIC3, MVP, PDLIM7, PLOD2, PRKAR2A, MAGOHB, PLEKHH3, PEG10, PLOD1, DHX37, RPL17, CNOT12, HNRNPUL1, SEC16A, DKC1, ACLY, UQCRC1, FXR1, PRPF8, HSPA9, CDC42, RICTOR, CALR, NOC2L, LTV1, PPIA, UQCRC2, PSMB1, PSMA4, HADHB, RRP8, RANBP9, C8orf33, ELAVL1, SNRPD1, ANXA2, SRSF10, EIF3C, HP1BP3, MAP7, HADHA, PLBD2, PPP1CA, ANXA1, SIN3A, ACTR1A, GARS1, RAB6B, ENO1, PSMA6, CYC1, EIF3F, MRPS16, ZNF326, CTNNA1, NUP155, MTHFD1, MRPS22, DDX24, COPB2, RPLP0, SNRNP200, GAPDH, GCLM, EIF6, SSB, LARP1, MRPL11, PTBP1, RPL28, SLIRP, MRPL4, RMDN3, EIF3B, DDX20, SURF4, ABCF2, AIMP2, EVPL, GEMIN4, TUFM, PAICS, HSD17B10, SNRPD2, DNAJA1, SLC25A5, RCN1, SPATS2, RFC3, NCAPG, SF3B3, RANGAP1, CSE1L, DPYSL3, XPO1, NOB1, SLC2A1, WDR11, NDUFS3, MKI67, RPL18, EXOSC1, ATP2B1, PSMD3, TMPO, RPS2, ATP2A2, STAT1, CTNNB1, SNRPF, PTGES3, LRRC59, BUB3, NDUFS2, RCC2, EIF2S3, MAT2A, RPL32, SMARCC2, PSMC3, EIF3D, MTOR, FAT1, NOP58, RRP12, TRA2B, LGALS3BP, CCAR2, RPL12, DDX31, MYO10, POLR2C, DARS1, DRG1, UQCRH, PRPSAP1, DDX21, DDX54, SMC4, STRAP, NSA2, RPS13, MCM6, SRM, EIF3I, CEP170, FAF2, MELK, CHERP, ARMCX3, PRDX5, VDAC3, USP9X, PDLIM5, HDLBP, GTPBP4, POLR1G, RPL13, DDX18, IQGAP1, PLEC, SLC25A13, UPF1, ATP5PO, EPRS1, MRPS21, RBM34, TAGLN2, MRPS7, CLTC, PRDX6, TARS1, AFG2B, SFXN3, TFG, HSPA8, RPL30, RBBP4, ALDH3B1, PSMD4, TRMT112, HAT1, ARHGEF2, LIMS1, KCTD12, RHOT2, MRPS14, CTCF, GNL2, EIF2AK2, SRSF6, MRPS34, UBR5, GLYR1, EIF4A1, MATR3, BSG, MAGED2, FERMT2, CAPN2, FDPS, MRPL32, HECTD1, IKBIP, AHNAK, HSPH1, YTHDF2, CTPS1, KCMF1, MRPL13, SNRPD3, NME1, RPL19, RPL7A, DNAJB11, EXOSC2, STON2, MTREX, TRIM32, XPOT, PSMB2, RPSA, SPATS2L, DIMT1, GEMIN5, PRDX1, GTPBP1, LRP1, NDUFS1, ALDH1B1, TLN1, GTF3C1, FRG1, HSPA5, PCNA, HNRNPA3, FLNA, IKBKG, PLK1, RRBP1, RPL11, UNC13D, ABCD3
Column: ijbsv17p3875s3.xlsx-MELK_interactome-ENSEMBL
Caption: Supplementary table 2  Click here for additional data file

Genes (776): SDHA, TCOF1, LARP4, MRPS28, CHLSN, RPL35A, RBM39, RPL5, DPYSL3, TRIM28, UBA1, ELAVL1, TUBA4A, DYNLL1, SRP72, GYS1, RSL1D1, RHOG, MRPS34, PKP1, RPL15, C1QBP, HNRNPA3, RPL28, MAP7, MAP7D1, KHDRBS1, SRSF7, POLDIP2, LOC102724594, RPL14, RPL13A, TFB1M, PRDX5, EPPK1, PRKCI, ART4, FMC1, SFN, HSP90B1, NDUFS1, IGF2BP3, MRPL32, EIF3J, MSH2, DLST, SH3GL1, SCO2, RPL18A, HNRNPM, CNOT12, PSMC6, PHF6, SKIC3, RACK1, SDF2L1, PSMD4, SLC16A3, PSMC3, SLC2A1, SRM, DDX52, MRPS22, TRABD, SLC25A5, S100A8, IMPDH2, FLNA, PSMA5, ZFR, DNAJA1, CSE1L, RICTOR, BSG, XRCC6, CCT6A, RPS2, MCMBP, RCN1, TCP1, VPS51, EEF1B2, ZC3HAV1, RPS27, RPS14, CCT2, PCNA, EIF3I, OGT, CCT8, EEF1D, FAF2, ACP1, GCN1, LGALS1, RPS3, ATP5PO, DSTN, NUP43, ANXA2, WDR26, DDX27, RPS17, RPL32, RPS20, PRMT1, PDLIM7, RPN1, RBM14, PKM, SF3B6, TRAP1, PARP1, LMNA, B3GALT6, PDLIM5, PPIB, TMCO1, UNC13D, ATP5F1B, LTV1, TMPO, LAS1L, AP2A1, FRG1, KARS1, DDX6, SMARCA4, DNAJC21, RPN2, SF3B2, TARDBP, TMEM33, XPOT, ASPH, RNH1, TCF25, DDX31, SRPRB, TFRC, MCM5, LAMC1, EXOSC3, MKI67, ZFC3H1, DDX21, EXOSC6, PRPF8, LYAR, CCT5, RRP1B, SRSF10, CPT1A, CBX3, SNRPF, TARS1, H1-10, CCAR2, RPL8, SRRM2, SURF4, RPL36AL, NUP155, TBL2, WDR11, SF3B1, GTF3C4, RPL30, TNPO1, HSPB1, MYCBP2, CAVIN1, ADAR, UTP14A, YWHAE, GAPDH, SART1, SSR3, AXL, HUWE1, UBR5, STAT1, VAPB, PDIA6, SNRPC, NOL9, RPS27A, FAM120A, NSA2, CDC27, PSMD14, KPNA2, FLNC, WDR77, ATP2B1, SSB, SNRNP70, FLOT2, U2SURP, DYNC1I2, GID8, FAT1, DDX23, DSP, PUM3, RPL11, PSMA4, RBM34, RPL10A, ALDH1B1, TUFM, HSPA5, RFC2, ABCD1, PHB1, FARSA, RPS23, RANGAP1, S100A10, CKAP4, NCAPG, RPL17, GATAD2B, SLIRP, EIF2AK2, PSMD11, SCRIB, DHX15, CHD3, RPL7A, PSMA1, USP9X, RPS25, SLC25A3, SFXN1, PFKM, GLYR1, DRG1, NOP16, SEC22B, EHD4, SQOR, ARMCX3, SLC25A11, MRPS25, LRP1, RPS15A, YWHAH, UQCRH, YTHDF2, MTREX, CPS1, PRPF6, EXOSC2, POP1, EIF2S3, RPLP0, ABCD3, COPB2, IARS1, MCM4, GTF2I, DHX9, HNRNPL, RRP1, PDE3A, DHX30, SNRPA, RPL31, LRPPRC, RAN, HSPA6, ARIH1, MRPS7, PLOD2, PPAN, TRMT112, EXOSC1, CNP, PUF60, NUP93, HSPH1, SUGP2, AP5M1, NAT10, SPATS2L, MRPL11, ANXA1, RPL27, GNL2, COLGALT1, ATAD3A, DNAJB4, CANX, CAD, CDK1, NOP2, DHX37, NOP56, FDPS, MYBBP1A, C8orf33, MELK, P4HB, TRIM25, PSMD3, SNRPA1, MCM7, SRSF3, EIF3G, COPA, EBNA1BP2, TBL3, PRPS1, MTOR, UQCRC1, MAT2A, YWHAZ, CTCF, LRRC59, AIMP2, RPL21, RANBP9, COX20, AP2B1, PPP3CA, CRIP2, XRCC5, TKT, SMC4, TECR, RPS4X, GCLM, CAPN2, SLC3A2, CHERP, LPCAT1, HNRNPH1, EXOSC9, NOP58, SMARCA5, KIF2A, RHOT2, EFTUD2, DDX3X, RPS13, IPO9, EIF3C, PLK1, RRP8, DDB1, RPS3A, SNRPG, NUP160, PRDX4, PSMD6, PDHB, PSMC2, ACLY, MYO10, BUB3, GOLGA2, SRP9, RPL26L1, ATP2A2, PCBP2, YWHAB, HAUS6, PSMD2, PLBD2, MRPS16, HSPA8, DARS1, GTF3C1, TAGLN2, CDC23, ABCE1, DKC1, MRPL13, CTNND1, PCBP1, ANAPC1, RCC2, ACBD3, NME1, NOC2L, SNRPD2, PDHA1, ZNF326, PPIA, PSMD1, SIN3A, PFKP, MVP, RPL38, EIF3B, RPL12, SQSTM1, SMOC1, USP47, HADHB, EIF3A, PPP4R2, MCM6, NOB1, RPL24, MRPS9, STOML2, HSD17B10, TOR4A, SERPINH1, MRPS35, SF3A3, MBOAT7, HECTD1, KANK2, MAGOHB, JUP, DDX5, EEF1G, GOLPH3, ANKRD28, RPSA, EIF3L, AHCY, ATXN10, ALDOA, AKAP13, RBM28, HSD17B4, RPL35, PRMT5, PRKAR1A, PRKAR2A, MTCH2, SPATS2, PLEKHA5, PLOD1, DSC1, IQGAP1, PSMD12, VDAC3, FXR1, HAT1, HADHA, DNAJC10, PRKDC, RAB6B, MATR3, NOL6, MAP4, DDX54, DDX18, RPL34, SMC2, SF3B3, RFC1, DSG1, NKRF, EIF2S2, CSDE1, DDX20, DYNC1H1, CTNNA1, EPRS1, RBM17, PSMA2, HLA-C, TUBB, LMNB1, RUVBL1, TBC1D4, MTHFD1, ERLIN2, SLC25A6, GTPBP4, PHGDH, TUBA1B, DCTN2, GANAB, MRM1, ARHGEF2, DCD, TRMT1L, RARS1, ATP5F1A, NOP53, CDC5L, LARS1, NUDC, PPP1CC, CDKN2A, DIMT1, SMARCC2, ZNF207, GTF3C5, MOV10, NUCLEOLIN, PSMC5, MRPS27, STAU1, HDLBP, ELP1, UQCRC2, PTGES3, PLAA, EEF2, CHD4, PRDX6, CDIPT, HSP90AA1, SNRNP40, USP7, PTBP1, PPP6R3, SF3B4, SUB1, EVPL, MRPS14, FNDC3B, HSPD1, EMD, MRPS18B, GEMIN4, DDX24, SYNCRIP, EIF3F, FLOT1, VCP, GTF3C3, RPS9, VARS1, TRIP13, SRSF1, SRSF2, RPL29, RPS16, SRSF6, TUBB6, PAICS, HNRNPF, PSMA6, ZC3H15, TFG, PRDX2, RPL4, TOP1, SKP1, IGBP1, OTUB1, ASCC3, GTPBP1, PSMB1, PLEC, RPL18, RPL7, STAU2, DDX55, RRP12, CEP170, STRAP, PSMB8, BAG3, NUP107, PRPSAP1, SNRNP200, ABCF1, CDC16, TRIM32, YWHAQ, NDUFB4, ATP5F1C, NSUN2, RPL27A, NCAPD2, IKBKG, KPNB1, UBR4, HSPA1B, NDUFS2, YWHAG, TLN1, CTPS1, PSMA7, SLC7A5, ELOA, STON2, MAGED2, TUBG1, UBXN1, PGAM5, MRPL43, DNAJB2, CCT4, CALU, HSPA9, RPS24, CEBPZ, DNAJB11, DDX19A, RPL10, NUMA1, SPTLC1, EXOSC7, AHNAK, SLC25A13, CALR, NAP1L1, PRDX1, UPF1, CCT7, RBBP4, ACACA, NDUFAB1, RPS27L, PPP1CA, CALML5, DYNC1LI2, MCM3, POLR1C, FERMT2, SNRPD3, RMDN3, S100A6, TRIP12, STUB1, RPL19, PEG10, AKAP8L, CTNNB1, POLRMT, RPL23A, DDX39B, CDC42, CHCHD3, DPM1, MTDH, XPO1, GFPT1, KIF5B, GRWD1, LARP1, NDUFS3, LGALS3BP, TUBB2B, HDAC2, RUVBL2, CYC1, MAP1B, UGDH, ANKRD26, KCTD12, EIF6, TP53BP1, MRPL37, BAG2, PES1, GNL3, ERLIN1, RPL23, RPL13, ABCF2, COL12A1, SNRPD1, ACTR1A, TUBB4B, RPS28, IKBIP, MYOF, OASL, NPM1, MRPL54, COPG1, IPO7, EIF4G1, MRPS21, MRPS31, TRA2B, MRPS2, MRPL4, FASN, RBM19, RAB29, POLR2C, ZC3H4, TOE1, PNO1, RPL22, RCN2, PPP6C, RBBP7, PLEKHH3, PTCD3, PNKD, SFXN3, LIMS1, LPL, TMEM165, PSMC1, PSMD13, MRPS23, MTA2, GPS1, DDX17, CLNS1A, WARS1, PDIA3, AKR1C2, ESYT2, PSMB5, ALDH3B1, TOMM22, EIF4A1, CLU, RPL6, DAD1, NRDC, PSMA3, DDX47, LUC7L3, AIFM1, PRPF19, HP1BP3, ZNF622, SRSF9, NCBP1, RFC3, STIP1, RPS8, SLC1A5, FEN1, RPL36, SAFB, MRPL1, TIMM50, DNAJA2, YPEL5, RPS6, AIMP1, CLTC, DAP3, RRBP1, BMS1, SEC16A, NAP1L4, PRKRA, EXOSC4, PPM1G, CCT3, RPL3, FTSJ3, EIF3D, SCAMP3, EIF2S1, POLR1G, CAND1, ATP1A1, KCMF1, RPS11, HNRNPK, HNRNPUL1, VDAC2, PPP2R2A, NIFK, U2AF2, AKAP8, AFG2B, FKBP8, HSP90AB1, GEMIN5, GPATCH4, PSMB2, MRPL49, SLC25A12, ARF4, ENO1
Column: ijbsv17p3875s3.xlsx-MELK_interactome-Gene_name
Caption: Supplementary table 2  Click here for additional data file

Paper: PMC8495384 (part 2 of 3)
